Paper: PMC5536221
Source: Rummagene, which extracts columns of genes from supplementary tables. Genes are given as human symbols even where the study used another organism, and not in the table's order.

Column: NIHMS72183-supplement-Supplementary_Table_3.xlsx-Sheet1-Gene_symbol
Caption: Fig. 3a. We confirmed the reduction in mRNA levels by qPCR (Supplementary Fig. 4, **Supplementary Table 3**)
Genes (29): ACTB, ACTN1, ANLN, ARPC1B, ARPC2, CAPZB, CFL1, CORO1C, DIAPH1, ECT2, EZR, FLNA, FLNB, FSCN1, GAPDH, GSN, MSN, MYH10, MYH9, MYO1C, PFN1, RDX, SEPTIN7, SLK, SPTAN1, SPTBN2, TMSB4X, TPM4, WDR1

Column: NIHMS72183-supplement-Supplementary_Table_2.xlsx-Sheet1-Gene
Caption: Each ABP was depleted using siRNA previously shown to reduce expression, or siRNA pools (**Supplementary Table 2**)
Genes (25): ACTN1, ANLN, ARPC1B, ARPC2, CAPZB, CFL1, CORO1C, DIAPH1, ECT2, ETV5, FLNA, FLNB, FSCN1, GSN, MYH10, MYH9, MYO1C, PFN1, SEPTIN7, SLK, SPTAN1, SPTBN2, TMSB4X, TPM4, WDR1
